Gene lists read by software from the paper's tables and supplementary files (Rummagene). Names were converted to human gene symbols, whatever the organism studied; row order is not kept.

Genes (428): AAK1, ABL1, ABL2, ACACB, ACP1, ACP3, ACP4, ACP6, ACVR1, ACVR1B, ACVR1C, ACVR2A, ACVR2B, ADAM2, ADCK1, ADCK2, ADCK5, ADK, ADPGK, AGTR2, AK1, AK2, AK3, AK5, AK7, AKAP10, AKAP11, AKAP12, AKAP13, AKAP14, AKAP3, AKAP4, AKAP5, AKAP6, AKAP7, AKAP8, AKAP8L, AKAP9, AKT1, AKT2, AKT3, ALK, ALPK1, ALPK2, ALPK3, BET1L, BNIP1, CDK12, CDK2, CDK4, CDK5, CDK5R1, CDK6, CDK7, CDK8, CDK9, CDKL1, CDKL2, CDKL3, CDKL4, CDKL5, CDKN1A, CDKN1B, CDKN1C, CDKN2A, CDKN2C, CERK, CERKL, CERT1, CHEK1, CHEK2, CHKA, CHKB, CHUK, CIB2, CIB3, CIB4, CILP, CINP, CIT, CKB, CKM, CKMT1B, CKMT2, CKS1B, CKS2, CLK1, CLK2, CLK3, CLK4, CMPK1, CNKSR1, CNKSR3, CNP, COL3A1, CPNE1, CPNE2, CPNE3, CPT2, CRKL, CSF1R, EPHA10, EPHA8, EPHB1, EPHB2, EPHB3, EPHB4, EPHB6, EPM2A, ERBB2, ERBB3, ERBB4, EREG, ERN1, ESR1, ESYT1, ETNK1, ETNK2, EXO1, EXOSC10, EXT1, EXT2, EZH1, EZH2, FAS, FASN, FASTK, FCRL2, FER, FES, FGFR1, FGFR2, FGFR3, FGFR4, FGR, FIGN, FLT1, FLT3, FLT3LG, FLT4, FN3K, FN3KRP, FNDC3B, FOXO1, FOXO3, FOXO4, GOSR1, GOSR2, GRK2, GRK3, HACD1, HACD4, ITSN2, JAK1, JAK2, JAK3, JUN, KALRN, KAT7, KDR, KHK, KIDINS220, KIT, KLHL23, KRAS, KSR1, KSR2, LATS1, LATS2, LCK, LIG4, LIMK1, LIMK2, LMTK1, LMTK3, MECOM, MLKL, MOB1A, MOB1B, MOB3A, MOB3B, MORC1, MORC3, MOS, MPP1, MPP2, MPP3, MRE11, MSH2, MSH5, MST1R, MTM1, MTMR1, MTMR10, MTMR12, MTMR2, MTMR3, MTMR4, MTMR6, MTMR8, MTMR9, MUSK, MVK, MYB, MYC, MYLK, MYLK2, MYO3A, MYO3B, MYO9B, MYOF, NADK, NAGK, NBN, NEDD4L, NEK1, NEK10, NEK11, NEK2, NEK3, NEK4, NEK5, NEK6, NEK7, NEK8, NEK9, NF1, NF2, NKX3-1, PIP4K2C, PKIA, PKIB, PKIG, PKM, PKMYT1, PKN1, PKN2, PLA2G4B, PLAUR, PLCB1, PLCB2, PLCB3, PLCB4, PLCD1, PLCD4, PLCG1, PLCG2, PLCL1, PLCL2, PLCZ1, PLD1, PLK1, PLK2, PLK3, PLK4, PLPP1, PLPP2, PLPP4, PLPP6, PMS1, PMVK, PNCK, POT1, PPARA, PPARD, PPARG, PPEF1, PPEF2, PPFIA1, PPFIA2, PPFIA3, PPFIA4, PPFIBP1, PPM1A, PPM1B, PPM1D, PPM1E, PPM1F, PPM1H, PPM1K, PPM1L, PPM1M, PTEN, PTH1R, PTK2, PTK2B, PTK6, PTK7, PTN, PTP4A1, PTP4A2, PTP4A3, PTPDC1, PTPMT1, PTPN1, PTPN12, PTPN13, PTPN14, PTPN18, PTPN2, PTPN21, PTPN22, PTPN23, PTPN3, PTPN4, PTPN5, PTPN6, PTPN7, PTPN9, PTPRA, PTPRB, PTPRC, PTPRCAP, PTPRD, PTPRE, PTPRF, PTPRG, PTPRH, PTPRJ, PTPRK, PTPRM, PTPRN, PTPRN2, PTPRO, PTPRR, PTPRS, PTPRT, PTPRU, PTPRZ1, PXK, PXYLP1, R3HDM1, RAB10, RAB11A, RAB11B, RAB13, RAB14, RAB15, RAB17, RAB18, RAB1B, RAB20, RAB21, RAB22A, RAB23, RAB29, RAB2A, RAB2B, RAB3A, RAB3B, RAB3C, RAB3D, RAB4A, RAB4B, RAB5A, RAB5B, RAB5C, RAB6A, RAB6B, RAB6C, RAB8A, RAB8B, RAB9A, RAB9B, RUBCN, SRPK3, SSH1, SSH2, SSH3, STAC3, STK10, STK11, STK11IP, STK16, STK17A, STK17B, STK24, STK25, STK3, STK31, STK32A, STK32B, STK32C, STK33, STK35, STK36, STK38, STK38L, STK39, STK4, STK40, STX2, STYK1, STYX, STYXL1, SUV39H2, SUZ12, SYK, SYT11, SYT14, SYT16, SYT17, SYT2, SYT4, SYT5, SYTL5, TAF1, TAF1L, TAOK1, TAOK2, TAOK3, TBK1, TEC, TEK, TEP1, TERF1, TERF2IP, TNS2, TWF1, TWF2, VRK2, VRK3, WEE1, WHR1, WIF1, WNK1, WNK2, WNK3
Column: pgen.1005995.s001.docx-0-A_Human_trafficking_collection
Caption: described [18]. The screen comprised 1387 genes involved in trafficking and signal transduction-related pathways (**S1 Table**)  List of screened genes in the RNAi assay using aSyn-BiFC stable cells as readout.A. Human trafficking collection B. Human kinases / phosphatases collection.(DOCX)  Click here for additional data file

Genes (401): AKIP1, ALYREF, AMHR2, ANKK1, ANP32A, APC, APPL1, ARAF, ARF1, ARHGAP29, ARHGEF2, ARHGEF25, ARPP21, ATM, ATP6V0E2, ATR, AURKA, AURKAIP1, AURKB, AURKC, AXL, BCKDK, BCL2, BCL2L11, BCR, BLK, BMP2K, BMPR1A, BMPR1B, BMPR2, BMX, BPNT1, BRAF, BRCA1, BRCA2, BRD2, BRD3, BRD4, BRDT, BRSK1, BRSK2, BTK, BUB1, BUB1B, C17orf75, CDK15, CDK16, CDK17, CDK18, CSK, CSMD1, CSNK1A1, CSNK1A1L, CSNK1D, CSNK1E, CSNK1G2, CSNK1G3, CSNK2A1, CSNK2A2, CTDP1, CTDSP2, CTU1, CYLD, DAB2IP, DAPK1, DAPK2, DAPK3, DAPP1, DBF4, DCC, DCK, DCLK1, DCLK2, DCLK3, DDR1, DDR2, DGKA, DGKB, DGKD, DGKE, DGKG, DGKH, DGKI, DGKK, DGKQ, DGKZ, DGUOK, DHH, DKC1, DLEC1, DLG1, DLG2, DLG4, DMBT1, DMPK, DNA2, DNAJC6, DOCK2, DOCK4, DSTYK, FCSK, FRK, FRMD1, FRMPD2, FUS, FXN, FYN, GAK, GALK1, GALK2, GAPVD1, GCK, GCKR, GGT7, GK, GK2, GKAP1, GLI2, GMFB, GMFG, GMIP, GNE, GPSM2, GRK1, GRK4, GRK5, GRK6, GRK7, GSC, GSK3A, GSK3B, GTF2H1, GUCY2C, GUCY2F, GUK1, GZMA, GZMB, GZMH, GZMK, GZMM, HABP2, HASPIN, HCAR2, HCK, LAMTOR3, LRPPRC, LRRK1, LRRK2, LTK, LYN, MADD, MAGI3, MAK, MAMDC2, MANF, MAP2K1, MAP2K2, MAP2K3, MAP2K4, MAP2K5, MAP2K6, MAP2K7, MAP3K1, MAP3K10, MAP3K11, MAP3K12, MAP3K13, MAP3K14, MAP3K15, MAP3K2, MAP3K3, MAP3K4, MAP3K5, MAP3K6, MAP3K7, MAP3K8, MAP3K9, MAP4K1, MAP4K2, MAP4K3, MAP4K4, MDGA2, MLST8, MTOR, NLK, NME1, NME2, NME3, NME4, NME5, NME7, NPR2, NR1H4, NR1I2, NR1I3, NRAS, NRBP1, NRBP2, NRGN, NRK, NTRK1, NTRK2, NTRK3, NUAK1, NUAK2, NUCKS1, NUDT8, NUMB, OBSCN, OTOF, OXSR1, PACSIN1, PACSIN2, PACSIN3, PAK1, PAK2, PAK3, PAK4, PAK5, PAK6, PANK1, PANK2, PANK3, PANK4, PAPSS1, PASK, PBK, PCK1, PCK2, PDGFB, PDGFRA, PDGFRB, PDGFRL, PDIK1L, PDP1, PLPPR5, PPME1, PPP1CA, PPP1CB, PPP1CC, PPP1R10, PPP1R11, PPP1R12A, PPP1R12B, PPP1R12C, PPP1R13B, PPP1R14A, PPP1R14B, PPP1R14C, PPP1R14D, PPP1R15A, PPP1R15B, PPP1R16A, PPP1R16B, PPP1R1A, PPP1R1B, PPP1R1C, PPP1R2, PPP1R2C, PPP1R3A, PPP1R3B, PPP1R3C, PPP1R3D, PPP1R3E, PPP1R3F, PPP1R3G, PPP1R7, PPP1R8, PPP1R9A, PPP1R9B, PPP2CA, PPP2CB, PPP2R1A, PPP2R1B, PPP2R2A, PPP2R2B, PPP2R2C, PPP2R3A, PPP2R3B, PPP2R5A, PPP2R5B, PPP2R5C, PPP2R5D, PPP2R5E, PPP3CA, PPP3CB, PPP3CC, PPP3R1, R3HDM2, RACK1, RAD50, RAF1, RASA1, RASA2, RASA3, RASAL2, RASSF5, RB1, RBKS, RBL1, RBL2, RCSD1, REL, RET, RFK, RGS3, RHEB, RIC8B, RIMS1, RIMS4, RIOK1, RIOK2, RIPK1, RIPK2, RIPK3, RIPK4, RNASEL, RNF180, RNGTT, ROCK1, ROCK2, ROR1, ROR2, ROS1, RPA1, RPA2, RPGRIP1, RPH3A, RPRD1A, RPS6, RPS6KA1, RPS6KA2, RPS6KA3, RPS6KA4, RPS6KA5, RPS6KA6, RPS6KB1, RPS6KB2, STRADA, STRADB, TAB1, TDP2, TESK1, TESK2, TEX14, TGFA, TGFBR1, TGFBR2, THBS1, TIAM1, TICRR, TIE1, TINF2, TJP2, TK1, TK2, TLK1, TLK2, TNFRSF11B, TNIK, TNK1, TNK2, TNKS, TNNI3K, TNS1, TNS3, TP53RK, TPD52L3, TPK1, TPTE2, TRAF3IP3, TRIB1, TRIB2, TRIB3, TRIO, TRPM6, TRPM7, TRPV5, TRPV6, TSC1, TSC2, TSKS, TSSK1B, TSSK2, TSSK3, TSSK4, TSSK6, TTBK1, TTBK2, TTK, TTN, TXK, TYK2, TYRO3, WNK4, WNT1, WT1, WTAP, WWP2, XRCC4, XRCC5
Column: pgen.1005995.s001.docx-0-A_Human_trafficking_collection_3

Genes (438): AKIP1, ALYREF, AMHR2, ANKK1, ANP32A, APC, APPL1, ARAF, ARF1, ARHGAP29, ARHGEF2, ARHGEF25, ARPP21, ATM, ATP6V0E2, ATR, AURKA, AURKAIP1, AURKB, AURKC, AXL, BCKDK, BCL2, BCL2L11, BCR, BLK, BMP2K, BMPR1A, BMPR1B, BMPR2, BMX, BPNT1, BRAF, BRCA1, BRCA2, BRD2, BRD3, BRD4, BRDT, BRSK1, BRSK2, BTK, BUB1, BUB1B, C17orf75, CDK15, CDK16, CDK17, CDK18, CSK, CSMD1, CSNK1A1, CSNK1A1L, CSNK1D, CSNK1E, CSNK1G2, CSNK1G3, CSNK2A1, CSNK2A2, CTDP1, CTDSP2, CTU1, CYLD, DAB2IP, DAPK1, DAPK2, DAPK3, DAPP1, DBF4, DCC, DCK, DCLK1, DCLK2, DCLK3, DDR1, DDR2, DGKA, DGKB, DGKD, DGKE, DGKG, DGKH, DGKI, DGKK, DGKQ, DGKZ, DGUOK, DHH, DKC1, DLEC1, DLG1, DLG2, DLG4, DMBT1, DMPK, DNA2, DNAJC6, DOCK2, DOCK4, DSTYK, FCSK, FRK, FRMD1, FRMPD2, FUS, FXN, FYN, GAK, GALK1, GALK2, GAPVD1, GCK, GCKR, GGT7, GK, GK2, GKAP1, GLI2, GMFB, GMFG, GMIP, GNE, GPSM2, GRK1, GRK4, GRK5, GRK6, GRK7, GSC, GSK3A, GSK3B, GTF2H1, GUCY2C, GUCY2F, GUK1, GZMA, GZMB, GZMH, GZMK, GZMM, HABP2, HASPIN, HCAR2, HCK, LAMTOR3, LRPPRC, LRRK1, LRRK2, LTK, LYN, MADD, MAGI3, MAK, MAMDC2, MANF, MAP2K1, MAP2K2, MAP2K3, MAP2K4, MAP2K5, MAP2K6, MAP2K7, MAP3K1, MAP3K10, MAP3K11, MAP3K12, MAP3K13, MAP3K14, MAP3K15, MAP3K2, MAP3K3, MAP3K4, MAP3K5, MAP3K6, MAP3K7, MAP3K8, MAP3K9, MAP4K1, MAP4K2, MAP4K3, MAP4K4, MDGA2, MLST8, MTOR, NLK, NME1, NME2, NME3, NME4, NME5, NME7, NPR2, NR1H4, NR1I2, NR1I3, NRAS, NRBP1, NRBP2, NRGN, NRK, NTRK1, NTRK2, NTRK3, NUAK1, NUAK2, NUCKS1, NUDT8, NUMB, OBSCN, OTOF, OXSR1, PACSIN1, PACSIN2, PACSIN3, PAK1, PAK2, PAK3, PAK4, PAK5, PAK6, PANK1, PANK2, PANK3, PANK4, PAPSS1, PASK, PBK, PCK1, PCK2, PDGFB, PDGFRA, PDGFRB, PDGFRL, PDIK1L, PDP1, PLPPR5, PPME1, PPP1CA, PPP1CB, PPP1CC, PPP1R10, PPP1R11, PPP1R12A, PPP1R12B, PPP1R12C, PPP1R13B, PPP1R14A, PPP1R14B, PPP1R14C, PPP1R14D, PPP1R15A, PPP1R15B, PPP1R16A, PPP1R16B, PPP1R1A, PPP1R1B, PPP1R1C, PPP1R2, PPP1R2C, PPP1R3A, PPP1R3B, PPP1R3C, PPP1R3D, PPP1R3E, PPP1R3F, PPP1R3G, PPP1R7, PPP1R8, PPP1R9A, PPP1R9B, PPP2CA, PPP2CB, PPP2R1A, PPP2R1B, PPP2R2A, PPP2R2B, PPP2R2C, PPP2R3A, PPP2R3B, PPP2R5A, PPP2R5B, PPP2R5C, PPP2R5D, PPP2R5E, PPP3CA, PPP3CB, PPP3CC, PPP3R1, R3HDM2, RAB24, RAB25, RAB26, RAB27A, RAB27B, RAB28, RAB30, RAB31, RAB32, RAB33A, RAB33B, RAB34, RAB35, RAB36, RAB37, RAB38, RAB39B, RAB40B, RAB40C, RACK1, RAD50, RAF1, RASA1, RASA2, RASA3, RASAL2, RASSF5, RB1, RBKS, RBL1, RBL2, RCSD1, REL, RET, RFK, RGS3, RHEB, RIC8B, RIMS1, RIMS4, RIOK1, RIOK2, RIPK1, RIPK2, RIPK3, RIPK4, RNASEL, RNF180, RNGTT, ROCK1, ROCK2, ROR1, ROR2, ROS1, RPA1, RPA2, RPGRIP1, RPH3A, RPRD1A, RPS6, RPS6KA1, RPS6KA2, RPS6KA3, RPS6KA4, RPS6KA5, RPS6KA6, RPS6KB1, RPS6KB2, SEC22A, SEC22C, SNAP29, STRADA, STRADB, STX11, STX12, STX17, STX1A, STX3, STX4, STX5, STX6, STX7, STX8, TAB1, TDP2, TESK1, TESK2, TEX14, TGFA, TGFBR1, TGFBR2, THBS1, TIAM1, TICRR, TIE1, TINF2, TJP2, TK1, TK2, TLK1, TLK2, TNFRSF11B, TNIK, TNK1, TNK2, TNKS, TNNI3K, TNS1, TNS3, TP53RK, TPD52L3, TPK1, TPTE2, TRAF3IP3, TRIB1, TRIB2, TRIB3, TRIO, TRPM6, TRPM7, TRPV5, TRPV6, TSC1, TSC2, TSKS, TSSK1B, TSSK2, TSSK3, TSSK4, TSSK6, TTBK1, TTBK2, TTK, TTN, TXK, TYK2, TYRO3, VAMP3, VAMP7, VTI1A, VTI1B, WNK4, WNT1, WT1, WTAP, WWP2, XRCC4, XRCC5, YKT6
Column: pgen.1005995.s001.docx-0-A_Human_trafficking_collection_4

Genes (410): CALM1, CALM2, CALM3, CAMK1, CAMK1D, CAMK1G, CAMK2A, CAMK2B, CAMK2D, CAMK2G, CAMK2N1, CAMK4, CAMKK1, CAMKK2, CAMKV, CASK, CAVIN3, CBL, CC2D1A, CCL2, CCNB3, CCND1, CCR2, CD40, CDC14A, CDC14C, CDC25A, CDC25B, CDC25C, CDC42BPA, CDC42BPB, CDC42BPG, CDC42SE2, CDC7, CDH1, CDK10, CDK11A, CDK11B, CDK13, CDK14, CDK19, CDK2, CDK20, CILK1, COQ8A, CTDNEP1, DDI2, DOK1, DTYMK, DUSP1, DUSP10, DUSP11, DUSP12, DUSP14, DUSP15, DUSP18, DUSP19, DUSP21, DUSP22, DUSP26, DUSP3, DUSP4, DUSP5, DUSP6, DUSP8, DUSP9, DVL1, DVL2, DYRK1A, DYRK1B, DYRK2, DYRK3, DYRK4, DYSF, E2F1, EEF2K, EGFR, EGLN1, EGLN3, EIF2AK1, EIF2AK2, EIF2AK3, ELAC2, ELAVL4, ELP1, ENDOG, ENPP1, ENPP6, ENPP7, EP300, EPB41L4A, EPHA1, EPHA2, EPHA3, EPHA4, EPHA5, EPHA6, EPHA7, HACL2, HECW1, HGF, HGS, HINT3, HIPK2, HIPK3, HIPK4, HK1, HK2, HK3, HNRNPA2B1, HRAS, HSP90AA1, HSPA5, HSPB8, HUNK, IBTK, IGBP1, IGF1, IGF1R, IHH, IKBKE, ILK, ILKAP, INPP4A, INPP4B, INPP5D, INPP5E, INPP5F, INPPL1, INSR, INSRR, IP6K2, IP6K3, IPMK, IRAK1, IRAK2, IRAK3, IRAK4, IRS1, ITCH, ITGAV, ITGB3, ITK, ITPK1, ITPKA, ITPKB, ITPKC, ITSN1, MAP3K19, MAP3K20, MAP4K5, MAPK1, MAPK10, MAPK11, MAPK12, MAPK13, MAPK14, MAPK15, MAPK3, MAPK4, MAPK6, MAPK7, MAPK8, MAPK8IP1, MAPK8IP2, MAPK8IP3, MAPK9, MAPKAP1, MAPKAPK2, MAPKAPK3, MAPKAPK5, MAPKBP1, MARK1, MARK2, MARK3, MAST1, MAST2, MAST3, MAST4, MASTL, MATK, MAX, MBIP, MCTP1, MCTP2, MELK, MEN1, MERTK, MET, MFN2, MINK1, MINPP1, MKNK1, MKNK2, MLH1, MLH3, MTMR14, NOCT, PDK1, PDK2, PDK4, PDPK1, PDXK, PFKFB1, PFKFB2, PFKFB4, PFKL, PFKM, PFKP, PGK1, PGK2, PHACTR1, PHACTR2, PHACTR3, PHACTR4, PHKA1, PHKA2, PHKB, PHKG1, PHKG2, PHLPP1, PHLPP2, PHOSPHO1, PI4K2A, PI4K2B, PICK1, PIK3AP1, PIK3C2A, PIK3C2B, PIK3C2G, PIK3C3, PIK3CA, PIK3CB, PIK3CD, PIK3CG, PIK3R1, PIK3R2, PIK3R3, PIK3R4, PIK3R5, PIM1, PIM2, PIM3, PIN1, PINK1, PIP4K2A, PIP4K2B, PIP5K1A, PIP5K1B, PIP5K1C, PLAAT1, PP2D1, PPP1R17, PPP3R2, PPP4C, PPP4R1, PPP4R2, PPP5C, PPP6C, PPTC7, PRKAA1, PRKAA2, PRKAB2, PRKACA, PRKACB, PRKAG1, PRKAG2, PRKAG3, PRKAR1A, PRKAR1B, PRKAR2A, PRKAR2B, PRKCA, PRKCB, PRKCD, PRKCE, PRKCG, PRKCH, PRKCI, PRKCQ, PRKCSH, PRKCZ, PRKD1, PRKD2, PRKD3, PRKDC, PRKG1, PRKG2, PRKRA, PRKX, PRP4K, PRPS1, PRPS2, PSKH1, PSKH2, PSMD14, PSPH, PSTPIP1, PSTPIP2, PTBP1, PTCH1, PTCH2, RAB24, RAB25, RAB26, RAB27A, RAB27B, RAB28, RAB30, RAB31, RAB32, RAB33A, RAB33B, RAB34, RAB35, RAB36, RAB37, RAB38, RAB39B, RAB40B, RAB40C, RPS6KC1, RPS6KL1, RXRA, RXRB, RXRG, RYK, SAG, SBF1, SBF2, SBK1, SCYL1, SCYL2, SCYL3, SDHD, SEC22A, SEC22C, SETD2, SF1, SFN, SGK1, SGK2, SGK3, SH2D1A, SH2D1B, SH3KBP1, SHC1, SHH, SHPK, SIK2, SIRPA, SIRPB2, SIRPD, SIRT2, SKAP1, SKI, SLC67A1, SLK, SMAD2, SMAD4, SMARCB1, SMG1, SMG6, SNAI3, SNAP29, SNRK, SOCS5, SOD1, SOX2, SPEG, SRMS, SRPK2, STKLD1, STX11, STX12, STX17, STX1A, STX3, STX4, STX5, STX6, STX7, STX8, TMPRSS15, TYROBP, UCK1, UCK2, UCKL1, UGP2, UHMK1, ULK1, ULK2, ULK3, ULK4, UNC13B, UNK, VAMP3, VAMP7, VAV1, VHL, VRK1, VTI1A, VTI1B, XRCC6, XYLB, YES1, YKT6, ZAP70, ZC3HC1, ZMYND8
Column: pgen.1005995.s001.docx-0-A_Human_trafficking_collection_6

Genes (373): CALM1, CALM2, CALM3, CAMK1, CAMK1D, CAMK1G, CAMK2A, CAMK2B, CAMK2D, CAMK2G, CAMK2N1, CAMK4, CAMKK1, CAMKK2, CAMKV, CASK, CAVIN3, CBL, CC2D1A, CCL2, CCNB3, CCND1, CCR2, CD40, CDC14A, CDC14C, CDC25A, CDC25B, CDC25C, CDC42BPA, CDC42BPB, CDC42BPG, CDC42SE2, CDC7, CDH1, CDK10, CDK11A, CDK11B, CDK13, CDK14, CDK19, CDK2, CDK20, CILK1, COQ8A, CTDNEP1, DDI2, DOK1, DTYMK, DUSP1, DUSP10, DUSP11, DUSP12, DUSP14, DUSP15, DUSP18, DUSP19, DUSP21, DUSP22, DUSP26, DUSP3, DUSP4, DUSP5, DUSP6, DUSP8, DUSP9, DVL1, DVL2, DYRK1A, DYRK1B, DYRK2, DYRK3, DYRK4, DYSF, E2F1, EEF2K, EGFR, EGLN1, EGLN3, EIF2AK1, EIF2AK2, EIF2AK3, ELAC2, ELAVL4, ELP1, ENDOG, ENPP1, ENPP6, ENPP7, EP300, EPB41L4A, EPHA1, EPHA2, EPHA3, EPHA4, EPHA5, EPHA6, EPHA7, HACL2, HECW1, HGF, HGS, HINT3, HIPK2, HIPK3, HIPK4, HK1, HK2, HK3, HNRNPA2B1, HRAS, HSP90AA1, HSPA5, HSPB8, HUNK, IBTK, IGBP1, IGF1, IGF1R, IHH, IKBKE, ILK, ILKAP, INPP4A, INPP4B, INPP5D, INPP5E, INPP5F, INPPL1, INSR, INSRR, IP6K2, IP6K3, IPMK, IRAK1, IRAK2, IRAK3, IRAK4, IRS1, ITCH, ITGAV, ITGB3, ITK, ITPK1, ITPKA, ITPKB, ITPKC, ITSN1, MAP3K19, MAP3K20, MAP4K5, MAPK1, MAPK10, MAPK11, MAPK12, MAPK13, MAPK14, MAPK15, MAPK3, MAPK4, MAPK6, MAPK7, MAPK8, MAPK8IP1, MAPK8IP2, MAPK8IP3, MAPK9, MAPKAP1, MAPKAPK2, MAPKAPK3, MAPKAPK5, MAPKBP1, MARK1, MARK2, MARK3, MAST1, MAST2, MAST3, MAST4, MASTL, MATK, MAX, MBIP, MCTP1, MCTP2, MELK, MEN1, MERTK, MET, MFN2, MINK1, MINPP1, MKNK1, MKNK2, MLH1, MLH3, MTMR14, NOCT, PDK1, PDK2, PDK4, PDPK1, PDXK, PFKFB1, PFKFB2, PFKFB4, PFKL, PFKM, PFKP, PGK1, PGK2, PHACTR1, PHACTR2, PHACTR3, PHACTR4, PHKA1, PHKA2, PHKB, PHKG1, PHKG2, PHLPP1, PHLPP2, PHOSPHO1, PI4K2A, PI4K2B, PICK1, PIK3AP1, PIK3C2A, PIK3C2B, PIK3C2G, PIK3C3, PIK3CA, PIK3CB, PIK3CD, PIK3CG, PIK3R1, PIK3R2, PIK3R3, PIK3R4, PIK3R5, PIM1, PIM2, PIM3, PIN1, PINK1, PIP4K2A, PIP4K2B, PIP5K1A, PIP5K1B, PIP5K1C, PLAAT1, PP2D1, PPP1R17, PPP3R2, PPP4C, PPP4R1, PPP4R2, PPP5C, PPP6C, PPTC7, PRKAA1, PRKAA2, PRKAB2, PRKACA, PRKACB, PRKAG1, PRKAG2, PRKAG3, PRKAR1A, PRKAR1B, PRKAR2A, PRKAR2B, PRKCA, PRKCB, PRKCD, PRKCE, PRKCG, PRKCH, PRKCI, PRKCQ, PRKCSH, PRKCZ, PRKD1, PRKD2, PRKD3, PRKDC, PRKG1, PRKG2, PRKRA, PRKX, PRP4K, PRPS1, PRPS2, PSKH1, PSKH2, PSMD14, PSPH, PSTPIP1, PSTPIP2, PTBP1, PTCH1, PTCH2, RPS6KC1, RPS6KL1, RXRA, RXRB, RXRG, RYK, SAG, SBF1, SBF2, SBK1, SCYL1, SCYL2, SCYL3, SDHD, SETD2, SF1, SFN, SGK1, SGK2, SGK3, SH2D1A, SH2D1B, SH3KBP1, SHC1, SHH, SHPK, SIK2, SIRPA, SIRPB2, SIRPD, SIRT2, SKAP1, SKI, SLC67A1, SLK, SMAD2, SMAD4, SMARCB1, SMG1, SMG6, SNAI3, SNRK, SOCS5, SOD1, SOX2, SPEG, SRMS, SRPK2, STKLD1, TMPRSS15, TYROBP, UCK1, UCK2, UCKL1, UGP2, UHMK1, ULK1, ULK2, ULK3, ULK4, UNC13B, UNK, VAV1, VHL, VRK1, XRCC6, XYLB, YES1, ZAP70, ZC3HC1, ZMYND8
Column: pgen.1005995.s001.docx-0-A_Human_trafficking_collection_7

Genes (9): CC2D1A, CLK4, DYRK2, RAB11A, RAB13, RAB27A, RAB39B, RAB8B, SYTL5
Column: pgen.1005995.s002.docx-0-Unnamed_0
Caption: increased aSyn oligomerization and did not affect aSyn levels or cytotoxicity (S4 Fig and **S2 Table**)  Summary of the effect of traffic players on oligomerization and aggregation of aSyn.(DOCX)  Click here for additional data file

Paper: PMC4849646
